Paper: PMC4553268
Source: Rummagene, which extracts columns of genes from supplementary tables. Genes are given as human symbols even where the study used another organism, and not in the table's order.

Column: v1.xml-Table_1-Protein
Genes (5): SRC, THRB, CHEK1, BACE1, CDK2
